Source: Rummagene, which extracts columns of genes from supplementary tables. Genes are given as human symbols even where the study used another organism, and not in the table's order.

Genes (1960): SECISBP2, ZNF142, WDTC1, CACNA1D, MOBP, PHC2, MATN2, GARNL3, MGLL, PPARGC1A, SKI, FAM204A, HTRA1, ZNF85, DIAPH1, COL5A2, CASK, RRP9, MDN1, COX14, SCO1, ABLIM1, ARPC3, ERCC6, PCDHGB3, GTF2E1, ZNF549, ZNF350, TBL1XR1, PCDHGA2, ZNF552, PCGF3, ZNF44, FGF12, ASB5, AHSG, PAN2, BMF, PTPN4, PPTC7, KLF7, STIMATE-MUSTN1, GAS6, HYCC1, ARHGAP26, NCBP2AS2, ECHS1, SEMA3B, CLIP4, ALG9, DCUN1D3, FANCG, ADGRE3, ZNF718, CTDSP1, SYN2, RPIA, HBP1, PPP1R3F, COTL1, SPATA13, COL15A1, IKZF5, DIAPH3, NUP88, CHIC1, FOXN3, DGLUCY, COA1, DCAF1, OPCML, RABGAP1, GPR39, S100A4, DPH7, COX10, TMEM44, ZNF280C, RNF149, TNS1, RBPJ, MEAK7, GXYLT2, SSBP1, BAG3, PITPNA, ARHGAP19, TRAM2, MXI1, BABAM2, SLC12A8, SH3BP5, YJU2B, PPP1R7, SH3RF1, ARL6IP5, SFI1, SLC9A7, CCDC138, KIF15, MCC, NDEL1, SHLD1, ADIPOR2, TPPP, DDX41, EPHB3, TAX1BP3, VMA22, SLC34A1, ANKRD39, FAAP20, HIRA, STRADB, ARL2BP, ATP8B3, PAICS, MTAP, UGT1A7, EPB41L5, ERC2, TEC, SNX17, ATN1, ADCY6, CRY2, ARMCX5, CAPN10, GSPT1, JMJD8, PXYLP1, ZNF441, USP6NL, ACAT2, CMC1, IGSF8, DHX32, C1orf174, VGLL4, ANO5, FKBP5, LDB1, NOL4, YPEL5, ATXN7, OSGIN1, BAIAP2L1, LAMTOR3, GTF3C4, ETAA1, MALL, DEPP1, NCAPG2, FAM53C, CCDC159, HIVEP2, PPP2R2B, GTF2A2, PCDHGA9, WBP1L, LTBP1, FIS1, DHRS4, MRPL46, DOCK10, TGFB1, SHTN1, TULP4, ORAI3, MYH10, NCBP2, KIF21A, UGT1A8, RSRC1, ZNF174, TOGARAM2, PREP, GFM1, ZNF761, SLC29A2, TMCO4, DCP1A, TAF3, SMARCAL1, PRELID2, GTF2IRD1, RBMS3, DCTN5, SFXN5, PIERCE1, MBTPS2, ZBTB32, MAP3K3, MMP17, LDB2, ZCCHC24, VAX2, KDM3A, SPHKAP, TMEM91, FANK1, ZNF197, SVIL, FAM13C, SLC16A4, KIAA1671, FYCO1, IQCJ, BHLHE40, ZMYM5, CGGBP1, IFT80, ERV3-1, BCL3, AVL9, TTLL5, PIKFYVE, ADAMTSL1, IGFBP5, CROCC, IFITM10, IFI6, ESYT3, SLC41A3, NCKAP5, AKR1E2, CUL4A, TSHZ1, JOSD2, STK35, PPM1J, GPD1L, TRMT2B, MAPKAPK5, CDK5RAP2, HMGN5, COL4A2, DCLRE1C, PUM3, OTOS, CDC14B, TRIP10, DEF6, NCBP3, CCSER2, EIF4A1, DIS3L2, ADAMTS13, ABCF3, WDFY3, NHP2, ECSIT, IL1R1, ZNF816, CHD9, CNIH3, EIF3A, FAM199X, TBCCD1, VPS13D, CHST3, NCOR2, ANKH, GUCY1A1, SLC15A4, ELL, TAF15, HSPG2, XYLT1, VCP, XXYLT1, FTSJ3, CHCHD4, STKLD1, NAALADL2, LETMD1, DOCK2, PLXNC1, RAET1E, EFHC1, HSBP1, ATE1, GTPBP3, CASP7, FRMD4B, TRIP12, CYB561D2, EML6, CACNA1C, DOCK4, NRXN1, LRMDA, AGBL5, PRICKLE2, FKBP14, SNTA1, ITGB3, CTSL, PXMP2, ZNF443, CCDC149, MEIS1, KSR1, OVOL2, DARS1, VASH1, PCDHGB2, PAPPA, TMEM150A, TSC22D4, NR3C2, PRKG1, ATF6, ABCC12, HABP4, TGFA, DCP1B, MMAB, WDR19, COQ8B, EMILIN1, SLC29A1, ABCA9, SLC31A2, SLC9A9, GABBR2, LRRFIP1, NCS1, LDOC1, SIAH2, CFAP53, HMGA2, SMC3, ZNF852, CLDN10, KIAA0753, CNOT3, MAP7D2, PDIA4, PXN, EIF2AK3, SKP1, EDRF1, TRABD2A, PARN, ACBD7, SLC35G2, DAG1, RPS6KA3, AK2, ANKRD23, AP2A1, CDIPT, GREM2, ILDR1, PLEKHG4, PNKD, ITPKB, ZNF891, ESS2, TMED10, PCDHGA12, TMEM37, PXDN, COPS8, TUBA4A, BAZ2A, SYNJ2, ZBTB33, AHR, FKBP15, RAP2B, ATP11C, CCDC136, COPS7B, PDE6D, GLRX3, NHERF1, DBP, ERMARD, ZFP37, MTG1, DIAPH2, TMUB1, PPM1F, KCTD5, GATA3, ARPC5L, ESR1, TXNDC17, EIF2B4, AMOT, STX1B, PLA2G15, ATP8A1, GGN, LRP6, STK24, NXN, PRDX3, AGAP3, HINT2, ZNF227, PSMB8, GALNTL6, EIF2S1, PAPSS1, YIPF5, PFKFB4, DNPEP, DEK, EIF5, TGM4, PSCA, OAT, ELAC2, TGFBI, TGFBRAP1, POLR2H, TTC29, TMEM8B, B3GALNT2, CACNA2D3, KCNAB2, CBLB, CDKAL1, ZDHHC14, LIMS1, NCK1, SLC4A11, PRPF4, RBM42, GCNT2, ARMCX5-GPRASP2, DCTN3, BNC2, SATB2, STEAP1B, PDGFRA, PSMD1, LPAR6, JMJD4, RNF144B, ZNF782, STIP1, AGPAT1, GRK5, DHX38, GRM8, CBFA2T2, ZNF84, PIGS, BIRC6, MTHFR, UBIAD1, SNAP47, NBAS, SLC25A35, KCNQ3, MAP2, CCDC163, ADAMTS12, ZNF565, RAB35, TRIT1, NSMCE1, CHST10, CXXC1, CAMKK1, BRD3OS, ANKRD36B, STOX1, MAP3K13, TSPAN5, RNF5, PPAT, ZNF529, FAIM2, NR6A1, GUF1, NELFE, PAIP2, ERG, ISOC2, ABCA4, FOXK1, MFN1, DVL3, NAV2, PLK3, ACACA, LDB3, TMEM127, ZBTB38, HHIPL2, COX5B, SEC22C, SYN1, GBF1, ARID5A, ACSL5, EXOSC6, MCF2L, AHDC1, DMAC2, RPL36A, PTPN12, SEMA4C, CNNM4, SCD, MBNL2, THG1L, HPF1, DYSF, RASEF, SETD1A, MRPL58, SAMD15, MPHOSPH10, PTPRE, DNMT1, PIK3CB, FOXP1, HSPB6, ZNF221, SLC25A28, ZNF678, MLH1, ASB2, METTL3, ROBO1, ARHGEF10L, SLC6A6, PALLD, TBC1D17, MXD4, GTPBP4, PCDHGA4, HSPE1, MLF2, FRMD3, TMEM72, SURF4, ESRRB, ATP6V1G2, GNAI2, FBRSL1, PSMB9, RPP40, RNF213, HNRNPL, MTMR12, WDR62, CAMLG, GRK6, PRKCA, ZFP28, CCDC63, ZNF680, SPAAR, GGT1, ING5, KLHL3, ZMAT4, MUS81, NEDD9, EMC6, TMC7, SYNCRIP, ABR, ST3GAL4, FGF14, CDH13, TMF1, TMEM147, RPS6KA2, FAM8A1, PLD2, SLC25A43, SFXN4, LHPP, FAM107B, NLGN1, NFYC, RTN4, PRKAG1, CRIP2, ABCA2, REXO4, TPX2, PCDHGA1, ERCC6L, ZNF398, SLC26A1, SP140, LRPAP1, MCU, AMMECR1, SLC39A11, OSR1, IFT81, PCBD2, MOK, PPP3R1, MED22, LIN37, ANKRD44, P3H2, SKA2, FASTK, THTPA, SH2B1, IFFO2, SCART1, PARD3, ZNF516, PAIP2B, ATP5MF-PTCD1, PLEKHG5, CMSS1, ARMCX2, SLC4A8, PHPT1, LYRM2, CLIP3, KIF17, ANKMY1, TUT7, STX18, RAB4B, ABHD14B, PCDHGC4, CYSTM1, NPHP3, BCL2L14, ABHD12, TRIM38, EEF1AKMT2, KLHL7, UNC13B, ZKSCAN4, POLR2C, PSME3IP1, MAP6D1, KMT2D, SETD5, MYO1H, PDCD4, PECR, TNFAIP2, MBD1, SENP2, GRIN2A, RHBDD1, MRPS2, H2AC4, NCEH1, MYBBP1A, ENGASE, RPRD1B, TIAL1, RIN3, CHFR, SLC22A1, COQ8A, TLN1, HACL1, GALNT2, RNASEK, STK25, NR4A1, TTC7B, SPACA6, DIABLO, TUBB3, PCDHGA5, WNT2B, ABRAXAS2, EIF4ENIF1, PPP1R3D, ARPC2, ZNF282, IFT27, ACADSB, ADPRM, DAPK1, RALA, UBE2H, ALK, USP22, HDAC8, GSTK1, RUBCN, KCTD10, ZNF383, CNOT6, SQSTM1, TEP1, DRD3, CMIP, ABHD14A-ACY1, ZNF81, CD74, TMEM205, OBSCN, VPS35L, NUPR1, ZWINT, CORIN, AHNAK2, SUMF2, DNAJB11, DMBT1, LONRF2, CMC2, RAB11FIP2, FMNL1, KDM5C, ZNF181, INTS1, PSMC5, BTBD16, GLRX5, ATP13A1, ZBTB35, PLEKHA1, APLP1, SEC11C, ING1, INPP5F, KIF25, FMNL2, PLAAT4, LAPTM4A, BLTP2, IFT20, RRM2, PLLP, DNAJC14, MRPL42, ZNF117, CRISPLD2, SIVA1, NOXO1, SCARB2, PHKA2, STIMATE, MZF1, ACAP2, PURB, NAGK, CINP, ZDHHC6, EVI5L, ZNF461, EPHB1, EFHB, DST, ZNF567, FGD4, MRPL40, CHI3L2, CYRIA, SEMA5B, AKTIP, AZIN2, FMNL3, TMEM141, INHBA, MAPK10, LONP2, MB, POLD2, SNRPD3, KLC1, LIPT1, CHCHD2, THRB, DOP1B, ROPN1, BTRC, ALDH6A1, PPM1L, RUFY4, TSPAN15, GCFC2, ARHGEF40, RAB8A, NCKAP5L, TOMM7, ARFGEF2, GALNT11, EPM2AIP1, SUCLA2, PFDN6, C2orf92, CTBP2, CIROZ, FAM120A, KCNIP2, PMS2, TECTB, NDUFA12, PSMC4, PLOD3, FANCC, PRKCE, AP5Z1, MBNL1, INIP, CUEDC1, TIMP4, RANGRF, ZFAND2B, AFF3, GORASP2, PDE4D, STK36, SHB, CDCP1, SYP, H2BC13, SERTAD2, UMAD1, ZNF254, CBX3, HCCS, TMEM18, C10orf143, TAOK2, TPCN1, KPNA6, LZTS2, CCNJL, SPON2, PTK7, PCDHGA3, TMTC1, TXN, BTK, CCT5, ZNF586, TMEM178A, SH3BP1, SGPL1, HSDL2, RAET1G, MGAT5, ABCD2, ZNF430, EIF4EBP2, ZNF425, NRK, ZNF599, PLEKHA8, MMP28, FHIP2A, SORCS1, PRKX, GTF3A, RAI1, REEP1, FAR2, ZNF557, GSDMC, ZNF548, IL1RAPL2, KIF6, C2orf42, RUFY1, CEP97, SKIC2, RRAS, DOCK1, STEAP3, ARRDC4, SNUPN, ZNF713, EIF4A2, MYLK, OPHN1, PTMA, FRK, ATG7, KCTD16, TOR4A, TFB2M, ZNF333, CHRNE, ARPP21, ZNF343, PTGES, PDZD8, TXN2, ELK1, STK17A, MRFAP1, NRBP1, SLC47A1, WDR6, FBXO9, PECAM1, QTMAN, ETV5, RDH14, NAE1, HSPD1, SLC37A3, HDAC4, TMEM217, TFEB, ACTR1B, XPC, PCDHGB7, CPN2, ZNF566, PPL, ZNF721, SHC3, RNF220, ZNHIT1, MBD3L1, DTYMK, LRRC66, C2orf15, NGEF, FRMD4A, SLC39A12, RNPEPL1, TEAD4, QRICH1, ZNF444, TWIST2, TET1, CFAP97, TMEM14A, C5orf15, GCC2, TMEM43, HS3ST3B1, MMP14, SURF1, CENPN, CALCRL, TSEN2, FAH, CHSY1, LAMB4, ZNF624, EIF2B3, PDCL3, ATP2B2, ATOSB, RPL39L, NPR3, WWTR1, KLHL29, AKAP8L, EGLN2, ZXDA, EMC9, NRP2, ALDH1A3, BORCS7, CDC25C, MAPK8, ORAI2, GRIK2, TOR1AIP1, CCDC61, KPNB1, CLSTN2, SLC4A2, KBTBD8, DNAJC9, AMOTL2, TSTD2, GTF2H5, TMBIM1, UGT1A6, H2BC15, FYTTD1, LTBP4, CDK5, NDUFB11, SACM1L, PTGR1, ZNF451, EPB41L4B, ZFHX2, TBC1D14, SRPK2, PCDHGA7, PDZD2, PPCDC, RAPGEF1, LRRFIP2, ARHGEF9, NHEJ1, CRTAP, GAPVD1, CASTOR2, DNAAF3, CLASP2, C12orf76, CDYL2, CSF1R, RECQL5, ZFAND2A, GPR108, ZNF471, FAM149B1, CAND2, ZBTB5, STK32B, THPO, TSPAN14, CAMTA2, CLRN3, MTURN, CNST, DDR1, MTOR, C3orf38, CTTNBP2, MYO16, RASAL2, UGT1A10, ZNF346, PDCD6IP, HIP1, TEX261, CHD8, MTFR1L, RMI2, IHO1, CCDC183, INSIG2, TIGD1, GSE1, STK11IP, BCL6, MYO10, TUBGCP3, MUSK, UNC119, NFKBIL1, URI1, ATP8B1, MAP7D1, ANKRD36, PRKAB1, RXRA, GALNT15, RXFP1, HLCS, CNPY2, UXT, SIX2, ANAPC10, ATP11A, H2AC13, CFAP95, TBXAS1, DENND10, POLR2I, ITGA7, TOMM40, NINJ1, MAP4, FAM161A, STK16, ESYT2, GLDC, KCNN4, PDE1A, UPP2, B3GNT5, ZNF615, WWP2, PCDHGA10, METTL16, SMARCC1, CLDN12, ABTB3, SLC25A29, CACNA1A, KANK1, ZFHX3, MRPS9, SLC25A36, DGKD, TRAK2, FIBCD1, MRPS11, ADORA1, PRR11, PAPOLA, NCOA3, TRPM8, DDX18, ENO4, PSMD2, COL4A6, HLA-DMA, SGPP2, THAP8, CADPS2, ST3GAL3, POLE, RREB1, RPS7, ZNF407, HOOK2, TAB2, BACH2, ABLIM2, RASA3, ZNF628, CYP2E1, IDH1, MXD1, ARL8B, HS3ST3A1, TCEANC, C16orf46, SHROOM3, SLC14A2, WDR46, EPHA1, CHST11, RIPOR1, NCMAP, ZNF630, PTPRK, XPR1, TRRAP, OGG1, OSBPL11, ECHDC3, C1GALT1, DHRS13, CDH1, COA8, POLR3E, CYBRD1, USP46, MORN5, ARAF, TRIM11, PROS1, PRR5L, UBTD1, C2, AK9, NACC2, LRRC4B, CHCHD6, B4GALT4, CROT, DAB1, RPL38, MVK, IER2, ANK2, GLRA2, ZXDC, GSK3A, TTC33, RASIP1, BTN3A1, ARRB2, CD8A, HIP1R, ZNF585B, LMTK2, MRPL19, NFKB2, RBP1, PARP3, TSGA10, BICC1, CCP110, PDGFRB, PHLPP1, NUDT16, SPAG7, FN1, PPARG, NXT2, DNAJB5, AK3, TSLIG3A, NLK, PLEKHH3, AGAP1, MAGI2, FAM171A1, CDYL, ZKSCAN8, SH3RF3, PSMD3, TRIO, ZNF613, P4HTM, ARHGEF16, MRPL13, EHBP1, TTC28, FBXL18, PHIP, ZNF26, ENDOV, ALPK1, ATP2C1, SORBS2, TNFAIP1, ZFYVE28, INPP4B, DENND2A, SDK1, LRRC75B, LIN52, GFRA1, GET3, ERI3, LRRC20, DET1, C2orf69, HYAL2, NUDT7, ZBTB11, FZD7, PLCE1, ERCC4, TACC2, RNF130, PITPNM2, SHOC2, DLG4, SEC23IP, PRKCH, RORA, SLC11A1, BEAN1, TMEM169, MCMBP, C22orf39, RB1, SPRED3, USP39, MAIP1, PRAG1, CAP2, TCF4, CILK1, LPIN1, NME9, TCF7L2, IL6, KCNV2, TTYH2, SNX5, OGDH, ITGBL1, CDC42BPA, LIMCH1, CA11, TIMCC, PMP22, SLC75A1, NXNL2, CHD6, WDR25, FAM13A, GRAMD1B, ZNF140, ZNF160, ELMO1, PXK, NQO1, ACOX3, LXN, CMKLR1, AFAP1L1, CAMTA1, TAF1B, MEX3C, DGKI, GOLM1, LAMTOR4, MICU2, PPP2R5C, ZNF862, NAA60, MREG, DHFR, FBXO45, ANAPC7, HNRNPH2, UBXN4, TMED1, TTLL4, PDE11A, USP40, MYO1E, TOP3A, CDK20, MPL, TMEM53, PCDHGA8, ZNF445, OLFML2A, ZNF511-PRAP1, RASSF4, SOX6, SLC23A1, CDCA4, ZNF655, MOB3B, EPHA3, SYMPK, CRIM1, COLGALT2, LRAT, TIMP1, BCCIP, SAMD10, OLA1, NECAP2, EPM2A, NDRG4, EMCN, KIF9, TKT, FCSK, ASTN2, GPC6, YIPF7, H3C10, PCDHGC5, THAP4, CFAP20, KMT2B, TTC39A, SIPA1L3, ZNF584, DIPK2B, NLRP1, BRPF1, JRK, MICAL3, CARS2, EIF4E2, STAC3, PROSER3, LHX5, PPP2R1A, COPS9, ZNF559-ZNF177, CAV3, NUB1, MMP9, ITGB5, INF2, FAM156A, DOCK5, TIMP2, ZNF260, TSC22D3, TATDN2, KATNIP, RBM28, FAM120B, TDRP, ART3, TMEM17, P4HA2, RACK1, ADD3, CDC42EP5, NUP43, MMACHC, SH3PXD2B, CCDC15, AP2M1, DRG1, SORBS1, NATD1, STK32C, CCNT2, TLR4, TACC3, RCAN1, UNC80, ABCA6, ATG16L1, GTF2H3, REPS2, NCBP1, ATPSCKMT, ATP5MC2, CYREN, GPC1, GCSH, SNX9, MEGF8, ABCA13, AKR1B10, VTI1A, FAM124A, ZBTB12, COPB2, PTCH1, CFAP45, CALM1, ST8SIA5, ACKR3, FH, PLAC1, BRD3, BASP1, HSD17B2, OBSL1, PCDHGA11, BCL2L2, WARS2, GTF3C5, IARS1, HDAC9, PRDM4, SRGAP3, RGS3, SF3B2, PARP2, COL13A1, ORC5, ZNF223, MTX2, CAMK2A, SSH1, KPNA3, PHF8, CAMK1D, CNNM3, SLC31A1, PAOX, SYNPO2, MBP, MAD1L1, PTGER4, TUSC2, PRKCSH, UROS, DACT3, STAG1, DYNLT2, RAB1A, DNAJB2, B3GALT5, ANG, LRRC27, PRUNE2, CLCN2, SIX3, SPEG, COL4A1, PANK3, NRXN3, IFIH1, TYW5, WWC2, PEX12, IQCJ-SCHIP1, EFHD1, NPRL3, SCLT1, DYNC1I1, LRCH4, STARD8, MID1, ZNF766, CDH8, ANXA2, AAMP, DCHS2, TUFM, NT5C1B-RDH14, UBE2F, RPAIN, RAD51B, KLHL18, DCDC2, PGK1, LPCAT2, THOC7, ELP4, SMNDC1, PARP1, LSM5, CYCS, RNF212, ZNF146, RPL35, ZMIZ1, MGAT4B, DYNC1H1, RPL7A, SLC27A1, ZNF559, NUDT1, TECPR2, NIBAN2, PDGFC, RPL37A, UBA1, VRK2, TCAIM, TNS3, RSPRY1, TBL1X, SP110, ARID1B, WASF3, BBIP1, HSPA1B, MVD, AAK1, RNF6, C10orf88, DGKG, ZNF497, VANGL1, APP, PNPLA7, TMEM129, SPARC, MAML3, RPS3A, CNKSR3, RUNX1, PBX1, MLPH, VSNL1, RET, LRBA, BTD, ATP6V1D, FBXO24, ZNF417, CCDC187, BCS1L, DGKQ, DHRS3, DNAH2, UBASH3B, ANO10, MPG, IDUA, ACTN4, PLEKHG7, HTR2A, INPP4A, FLI1, CRACDL, PAPOLG, ACTB, UVSSA, SPMIP2, FBLN1, TEFM, C10orf90, SP1, CREBRF, PNKP, NARS1, RBM20, R3HDM2, UBQLN2, CSNK1D, TBC1D2B, ZSCAN21, TRUB1, PRKD1, CUL2, ZSCAN5A, SURF2, SERPINI1, ZNF385B, ILKAP, PBRM1, SNED1, LBH, GLI2, INSYN2B, NSUN6, ZSCAN32, GPR85, MRO, DDX24, STOX2, EDARADD, ADAM12, RASA2, HNRNPA2B1, ZNF865, ENG, CACFD1, USP11, ERAP1, SNX12, CD58, SSPN, CAMK2B, SNTB1, FOXP4, PLXNA2, PWWP2B, CDH4, ATRNL1, RGS9, EML1, AGBL3, TMED8, TMEM219, IFI16, CDC16, LPP, C1QBP, RASGRF1, JARID2, CFAP276, CXCL3, WASHC2A, GLA, HHIP, GSN, CCBE1, ZNF746, H2AC15, STK32A, FSTL1, ASB1, PSTK, GAB1, DUSP28, PCDHGB4, ZNF419, PITPNM3, FAM120AOS, TOP2B, CIDEC, TNK2, CLMP, ATF7IP, ABTB2, OXCT1, KCTD7, SLC25A13, CNOT10, RGS10, TYW1B, RBM19, ZNF10, MBOAT7, OAS3, DGUOK, TTC32, MBTPS1, RAB5C, ODAD3, LRRC15, ARHGAP33, AOPEP, SMCR8, PPP1R13L, BRD1, TSPAN17, TAF1, ASPDH, MARK4, SUCLG2, FOXJ3, KAT8, PIGG, ACY1, GABRB1, CIAO1, CYP27C1, WFS1, SPAG9, TBC1D9, RPL32, PCDHGA6, CSTPP1, MACROH2A1, TUBGCP2, HS1BP3, CFL1, PPP2R2D, KLHDC3, MCEE, NUP210, MITF, PCDH9, MIA, NFE2, EMC3, EXOC6B, HIVEP3, INPP5A, ICA1L, XIRP2, OXTR, SPMIP3, LSM3, KLHL25, TIA1, VPS13A, CRYBG1, SIN3B, PLA2G5, CCDC186, WDR53, VPS8, NEK6, DDX39A, BICD2, ACP6, ADAMTS3, GTF3C2, SLC16A9, MED12, PEMT, PCDHGC3, LIMD1, APEX2, NFU1, TSEN34, SH3BP2, PLPP4, ENOX2, ZNF248, PIAS3, COMMD8, PTPN21, EEFSEC, ZNF324B, CARS1, LRIG2, CAMK2D, BAIAP2, INTS6, NTPCR, GFER, MAGI1, BACC1, TANC1, ZNF43, RDX, ADAP2, ZNF839, MTIF3, MCRIP2, PRKCI, SDR42E2, FAM53B, CEP70, ERI2, CDK18, RGS12, MCF2L2, MTMR6, MMP2, ALKBH6, TMEM222, CDC26, SOD2, UGT1A9, BCOR, ZNF558, PCDHGB6, SDC1, LYAR, RUNDC3B, MAGT1, ARHGAP22, SLC16A3, BCORL1, RPA2, BLOC1S3, LRRC7, INSYN2A, TPRG1, CUBN, HSPE1-MOB4, PSORS1C1, JAZF1, COL4A3, RAB3D, SCAI, COPZ1, CCER1, OST4, FKBP3, ACVR1C, ZNF608, FGFRL1, MBOAT1, BUB3, ARHGEF3, NPRL2, PRTFDC1, TRIOBP, RPL36A-HNRNPH2, SMU1, ZNF511, RBM10, EFL1, CLCN5, VILL, RDH11, ZSWIM5, IQCE, DDX31, NUCLEOLIN, CATSPERG, ATP8A2, SLIT3, SLC35D2, CC2D2A, TAF4B, PCDHGB1, ANAPC1, LRCH1, GCA, EIF4G1, ZNF35, TRAK1, AP2B1, IMP4, CALY, SS18L2, ABCB6, CREB3, AP2S1, RNF7, PTCD1, CACNA2D4, KHK, IKBKE, KIAA1217, TMEM245, PPP1R3E, ZFP90, PLCD4, DLX1, MEA1, GNA12, PTPRN, PTP4A1, DYNC2I2, BOC, GRPEL1, CNOT1, VCF2, GMFB, AKAP6, ZC3H3, AFAP1L2, ARMH1, TBCB, FAM217B, CXXC4, AIG1, CMTM7, TMEM40, TMT1A, DOCK11, CEP295NL, SH3TC1, CPSF4, GAPDHS, GPRC5C, ANKFY1, BCL11A, EIF2B1, AKT1S1, ZNF224, GARRE1, LAMP2, POLR1G, RCBTB1, HNRNPUL1, CARD19, TGFBR2, PCDHGB5, INTS3, KALRN, FIG4, TMEM42, SPOCK1, PCCA, HSPA12A, RNASE4, PLCD1, PLTP, ATG101, SH3BGRL, AUH, BNIP3, GRM1, PHF19, RUBCNL, SPATA16, TIMM8A, HUWE1, GSAP, FAT1, SNCA, CCDC141, DNER, RNF216, TRAPPC6A, ZNF816-ZNF321P, MON1B, MAGIX, ZMYM3, SNRPB, THADA, GPR162, KANSL2, XPNPEP1, CYP3A43, ZNF595, PTPN23, MRPL30, PHETA1, PDIA6, GSPT2, HDAC6, CACUL1, RNF25, FARS2, PPM1H, GAS1, PRIM2, JAM3, SUFU, PIN4, RTL9, MELK, MITD1, ID2, PTPN14, IQSEC2, LRATD1, SP140L, SPIN4, RTL8C
Column: 41586_2023_6084_MOESM5_ESM.xlsx-PCA2-Unnamed_5
Caption: Next, we subjected control and lamin-B2-expressing chromosomally stable TP**5**  List of genes from each principal component for the principal component analysis shown in Extended Data Fig. 8f

Genes (1318): FSTL3, PLPP5, MAP2K1, MTR, POLA2, MAP1A, COX8A, SENP5, SLC25A26, PTPRJ, RIMKLB, ABCC1, MRPL22, ZHX3, FPR1, ENO1, CABIN1, SLA, KRI1, MEF2D, TNFRSF10B, PRDM11, HMGXB4, KLHL29, EED, MMP1, RABIF, PTP4A1, MAPK6, F5, KLF13, SELENOP, MINDY1, HGH1, HGSNAT, NARF, KLC2, PGD, PAK5, FMN1, ANKRD28, NTRK3, ARHGEF3, COQ2, CAPN5, IQCC, SHC1, CLIC5, GRIN2A, RCL1, ADAMTS6, MFAP3, CTNNBIP1, APBA1, BPNT2, MPHOSPH9, TRIM33, RIN2, ZNF250, BANF1, HINFP, ZDHHC24, KCMF1, GRM7, C11orf68, PPP4R3B, TNR, ZFPM2, IL6R, ANKRD42, ABCA13, PRDX6, ALDH3B1, PPP1CA, RPAP3, CAV3, SLC9A4, SLC25A37, SSH2, LEPROTL1, GTF2I, SNIP1, BCL2L2-PABPN1, ZFP41, PRKG2, RPRD1B, SLC33A2, UBE2H, B4GALT5, DLG2, PFAS, CD82, SNX16, ARHGEF4, PLCG2, TUBGCP4, PCSK5, ANKRD7, ZNF687, CHD7, NLRX1, OVOL2, TMEM87B, NFATC2, ATP2B2, C11orf97, GBA1, NFIA, GSN, SIRAL1, KCTD21, EGFLAM, ERF, PLOD2, RAB30, ELP3, PHF19, ARSI, FKBP2, LOXL2, SH2D4A, C8orf34, PPP1R8, PRKN, NDUFS3, CORO1B, COBL, MARK2, SIRT3, USP35, ZNF385B, C11orf98, CYFIP2, OR2B11, THY1, SPOCK1, CACNB4, NTF3, ATG2A, STIM1, P2RY6, ADAM9, TIPIN, MCPH1, CSNK1G1, CELF1, RNH1, VPS13D, CSMD2, RPN2, KCNH1, COMMD7, SLC17A8, RORA, PCDHB2, RASSF7, SULF1, CPSF1, LSAMP, MYEF2, COL22A1, TRIM6-TRIM34, COMMD5, FMNL2, LRRC57, GPRC5C, MTMR7, TSHR, TEX36, SLC25A33, CHORDC1, EFEMP2, ST8SIA2, FRMD5, C8orf58, PTPN1, SLC26A7, MICAL2, RPL18A, DENND3, IGF1, POFUT3, CCDC171, CEP20, DYNLT2B, TMC2, CLSTN2, ARHGEF28, DAB1, P4HA3, SHLD1, CSKMT, SCN3B, TSKU, CD59, LAMA4, CASK, DMD, KDM2A, CSGALNACT1, RNF207, ILF2, ABCD3, CACNA2D1, TTC6, TRIM21, LETM2, ILDR2, ACER3, TTC7A, SNRPE, FXYD6-FXYD2, CPNE4, ASTN1, SPINK13, TNFRSF8, PTGFR, HSF1, PIWIL4, TRIM5, PIP4P2, ME3, NSMAF, SBF2, POP7, MLEC, CXCR5, TBCE, NPM1, CCDC87, AGO2, TALDO1, ARID1A, LTO1, DNMT1, PARP8, VDR, PPME1, SLC35D1, RPL22, ARHGEF17, IFITM2, VAT1L, BCL2L1, PXMP4, HSPA6, GRHL1, DGKI, ERC1, SERINC3, CLVS1, TDRKH, TMEM126B, ADAM7, TRPC5, SMAD3, PUM1, CDCA2, MTSS1, LUZP1, CHRNB3, PISD, WDR33, SDK1, DNAH11, CATSPERD, TUB, LIMK1, CCDC77, PACRG, HRAS, OPCML, S1PR2, OAZ3, CARNS1, RALYL, ROM1, CCT3, NSG2, SH3RF3, FBN1, ITK, SLC5A1, IQSEC1, PKNOX2, GAS2, SLC39A4, TAF15, CFTR, EPAS1, TMEM108, RP1, DCTN6, ADGRF5, TMEM134, EBF1, BCL9L, LRRC28, KCNB1, MROH1, XKR6, FRMD4B, BAZ1B, TRIO, NR1H3, FPR2, DPYSL3, GAB2, PPP2R5D, GFRA2, CPA6, ACAD11, KCNQ5, DRAXIN, EVL, MGP, C2CD3, PATL1, SEC16A, DRAP1, PRKAG2, ANK1, PPFIA1, POLR3D, DENND2B, SLC29A3, NFAT5, ERBB4, IQCJ, DNAH14, ANO3, FAM168A, SLC35F4, KAZN, CLEC9A, VPS26B, GRAP2, MFAP5, WBP1, CIART, CS, HTR1E, ATOSA, NTPCR, DNMT3B, RBM14-RBM4, NRL, PTDSS2, FMN2, PCF11, RFTN1, ITGA2, RAF1, CCNJL, KHDRBS1, NADSYN1, HSD17B12, TRAPPC9, PEBP4, PRCP, ZFHX4, TMEM135, GVQW3, ZNF16, SEC16B, ZNF736, WLS, MTMR2, RAB27A, RNF180, STON2, CPLANE2, ARHGEF11, KCNAB1, POU5F1B, PPP1R3A, IL20RB, CFAP418, KIAA0319L, RPL36, SLC24A1, INTS10, CCDC28B, ANKRA2, ETS1, STX8, PAMR1, KCNE4, SLC2A12, ISG20L2, AKNA, NRDC, VOPP1, SYNPR, THAP12, KCNC4, SRSF6, TTC9C, MIGA1, RALY, LANCL2, GXYLT2, AARD, ZNF789, TMEM80, OSBPL9, PMVK, FAM174B, DZIP1L, PRPF19, KIF22, CDCA5, PKD2L1, CLK3, SPATA16, CCDC83, ZFPL1, CENATAC, MUC12, RNF216, MOCS2, DUSP26, LRRC7, SARAF, ATPAF1, CROCC, PDZD2, PHLDB1, NCAPD3, DNAJC5B, ZNF675, RASAL2, MYRIP, ZMYM1, CLNS1A, SFRP4, ELP6, VTI1A, PTPN2, MROH8, DNAH12, UBXN7, EIF4G2, BCL2L2, RBM14, EMSY, BTBD8, NCOA6, PTMA, BSN, RAB39A, EAF1, TXNDC12, MCTP1, CMBL, OSBPL1A, EFCAB12, RPS21, HHAT, PKP2, UHMK1, DYNLRB1, COLEC12, ZNF609, LAMC1, HEXIM2, LHCGR, MMP28, AKAP6, CLDN18, SLC12A9, MYEOV, IL1R1, PPP6R3, ARFGAP2, SLC45A4, PLXNA4, HYOU1, MRPL9, PRSS23, BOLA1, EIF1AD, DDIAS, ACSS2, ARHGAP11B, EML3, FGFR1, TEX11, PAM, SLIT3, TRIQK, CLIP2, REEP4, STARD10, FAM110B, FXYD2, SLC22A15, BLCAP, CIRBP, CD5L, LRP5, PIK3C2G, KCNJ10, PI4KB, ARAP1, INTS14, SLC2A14, SLC25A13, SOX6, EXTL3, GHR, AHCYL1, RAB38, RPUSD4, TP53BP1, MYOM2, PTPRN, PAPPA2, YIF1A, PLAT, BLK, CCDC39, MTA2, MTRFR, DNAAF4, GOLGA7, OR2F1, FERRY3, UBE2V2, ASH2L, CCS, MEIS2, SNRNP200, CLASP1, PDE2A, PIK3CB, TMOD3, TDO2, MAGEH1, TMTC1, DEFB134, TRIM55, TNFSF4, GNAO1, FRK, ZNF395, PPP1R9A, FLI1, GALNT18, ZNF491, TTC28, PIPOX, RAB6A, KIFC2, CACNA1C, POC1A, DEAF1, PCMTD1, KIF13B, STOX2, SLC7A8, PICALM, PTPMT1, FNBP4, SLC6A17, LPP, TAF13, FBXO25, CR1, CYP4X1, CCDC192, CCDC170, DGCR2, CDK9, SRD5A2, FNTA, PHF21A, UBE3A, EXOSC7, RAB3C, MRTFA, ST8SIA1, HMGB1, BFSP2, FNDC1, CLP1, MR1, PES1, ANTXR1, TP63, FSBP, KIFC1, CDC42EP3, RGL1, FCGR2A, SLC18A1, ADAMTS17, GRIK1, FNBP1L, ZNF703, BAALC, RIC8A, BMPR1B, SMTN, H2BC15, SLC12A2, PDE11A, PRRX1, PCMT1, INSC, SLC7A13, HSPA8, CIMIP6, SYN3, DCAF11, BBS9, PPCDC, ZNF195, CIZ1, EEF1G, ENTREP1, FAM193B, GALNTL6, CGNL1, WDR45, PRCC, GRIP1, MYLK, MBOAT4, H2AX, BACH2, THSD7B, VWA5A, C1QTNF6, CNTN5, PPP2R5B, FPR3, PPP3CC, PIF1, ZNF432, MCM4, GLDN, KLF16, FAM163A, APLP2, CKS1B, ESRRA, GAREM1, CDH17, ETV1, ENSA, TOP6BL, CFAP263, UPK2, ACTL10, DCPS, COL11A1, HLF, INO80B, S100PBP, MTOR, OMA1, CSMD3, SLC15A4, FAU, MRPL11, GCFC2, FMO4, S100A12, SPRR2E, SLC39A14, BET1L, PLEC, LRRC4C, POLR2D, TIGD5, DLGAP2, TMEM87A, EIF4H, SSH3, SNCA, ARCN1, TRMT112, IRAG1, NBR1, TBX15, VPS18, FYN, SMOC1, ZNF774, PKIA, TRIM3, PLA2G4A, NDUFS8, HRH3, ZNF7, BMP1, PTPRO, TMC1, LYST, PCSK1, ZFYVE19, PARD3B, ZNF331, PPP2R2B, LIPT2, TOLLIP, PRKCE, MNMIP1, HRH1, NCK1, RASGEF1C, PLEKHA7, ZNF486, IQGAP2, PSD4, LYPD6B, GEM, SIN3A, UBASH3B, NEGR1, COL19A1, EFCAB5, RPS6KB2, AGPAT4, FADD, RGS7, GRINA, DNM1, MERTK, PIP5KL1, METTL6, EVA1A, BAD, SPRR1B, CAPRIN1, COPRS, HPCAL1, DUSP11, JAM3, TNPO1, KRTCAP2, LMNTD2, PRUNE1, SYT7, NSD3, H2AC20, MYO1D, PSMD13, CYC1, POLD3, PLEKHF2, NPAS3, CYTIP, ADRM1, ESR1, ZNF34, KCNH7, BTF3L4, TMEM139, TTC17, RMDN3, PTPRE, UNC5D, BRINP2, CPEB1, P3H2, RNF169, GDPGP1, KCNJ1, BIN3, ENOX2, NBDY, ARHGAP1, TRAPPC4, MFSD12, AIM2, CNTNAP2, IGSF11, NNMT, MASP1, TNS3, ZNRD2, KCND3, INTS8, ADAMTS4, NGDN, ZNF493, PLCB1, ASAH1, ARHGAP29, SYNE1, SIDT2, ATP10D, B4GALNT3, PEX16, POTEA, UBE2Q1, ZNHIT2, TNFSF8, MCC, RPS3, PINX1, RNF170, C8orf82, ZC3H6, TMEM178B, ZP1, KIAA0040, ZNF408, FRMD3, GPN1, PIGM, AAMDC, STX4, C1orf216, SPATA12, MCL1, PHGDH, COG5, GTF2A1L, SUMF2, SLC6A5, BFSP1, DDX55, MTNR1B, FER, CCT7, IGF1R, ACOXL, NDST4, ERLIN2, ITGA1, PARD6B, HOOK2, PBX1, ASIC1, INTS4, CEBPD, CWC15, PRKDC, FOXB1, CHD1L, VPS37C, NANOG, UTRN, NTM, FCRLB, PPP1R36, NAA40, MAZ, CNOT12, WEE1, GRIN2B, PARP10, PDZRN4, PRKG1, SUCLG2, KDM4D, TRPC6, TMEM106A, TTI2, SNAI2, PCSK6, ERC2, ARHGAP24, PPM1L, CNN3, TONSL, CTR9, MAML2, ST18, TM2D2, FDFT1, CEP70, OR52K1, TMEM74, EEF1D, ZBED5, PPOX, MSRA, CACNA2D3, TPTEP2-CSNK1E, SIK3, TMEM39B, TTI1, PEDS1-UBE2V1, PRMT3, SNX15, XPO7, DAP3, TGFBR3, ENDOG, AMFR, CNNM4, EPDR1, SAMD5, ZFHX3, PDE4D, SLC43A3, PRDM10, TFDP2, IWS1, STYK1, TMEM45B, CDO1, REG4, ALK, ZNF827, GANC, BAP1, RELN, PEAK1, IQCJ-SCHIP1, FEZ1, ATF7IP2, EPHX2, HMBS, CHP1, PELO, IGFBP6, CETP, MALRD1, ARL15, SPATS2, CTSD, TG, OR9Q1, ZBTB16, TRIM34, LAMTOR2, CDH18, ABTB2, BCAR3, ZNF341, SLC9A9, PRDX5, NTMT1, NTNG1, SIL1, RBMS3, SYT1, STON1-GTF2A1L, NCAPH2, GALC, H2BC21, AOX1, CIB1, KCTD9, LRTOMT, TTPAL, RPS25, SFT2D3, HOOK3, PLCXD3, WWC2, MS4A10, CHST15, CDON, CTNNAL1, RABL2B, LYPLA2, STAB2, NAV2, TUG1, AHNAK, NECAB3, H2AC21, RSL24D1, FOXP1, COL28A1, GDPD4, ZNF841, SYBU, RPH3A, TNIK, TSPAN18, LDLRAD3, CCDC121, ZSCAN29, FHIP2B, UTP15, DDHD2, KCNK13, AHCY, SF1, ATP8A2, SEH1L, SYVN1, SUMF1, TMEM101, LCMT1, MYO3B, MITF, CEMIP, RDH10, AHRR, DGKZ, ZDHHC5, AKIP1, ARHGAP40, STARD9, INPPL1, CACNG3, ZNF485, USP47, RALGAPB, PLCL1, CDC42SE1, ZFP64, TPST1, EPS8L2, OSER1, CHMP7, FZD4, PTK2, DAAM2, UVRAG, RAB7B, AXDND1, DRAM1, BRSK2, ZNF320, ABCB1, FAM167A, RRM1, MRPS22, EXOC3, LMNA, NLRP3, TMEM63C, TMEM126A, RNF214, ANKRD46, SUCO, ARMC1, TLDC2, TMEM132B, CLN8, BSDC1, RTF1, MRPL49, HNRNPUL2, FBXO16, MSANTD2, IL18R1, OAZ2, KDM4A, PYCR3, YARS1, AKT3, DUSP4, ITGB5, CTTN, PAK1, ETNK1, CRYZL2P-SEC16B, NIPAL1, POLD4, PTCD2, DCDC1, LRRC8D, TSACC, SPAG4, CFAP69, COL24A1, TRPM1, ZNF555, FTH1, PDCD6, SLC35F5, PHRF1, ADGRA2, PNPLA2, RSF1, NDUFAF5, RAB1B, SUSD4, SESN3, RHOBTB2, NMD3, CPVL, ZNFX1, MMP26, CRISPLD1, NREP, CTC1, ITPR2, TEAD1, DHCR7, ATF6, KBTBD4, SNTG1, ZPBP, NTMT2, GPR137, EXOC7, BOP1, E2F1, DTNB, ATP8B4, NPHS2, TMEM183A, AQP11, SLCO5A1, LATS2, CTNNBL1, PSD3, PSMC3, SEMA3D, RAG1, KIF26B, CARS1, HIPK3, PGM5, PTCHD4, RAD18, POLB, PPP1R16A, BUD13, PRB2, KATNAL2, MAPKBP1, HECW1, PDP1, ARHGAP42, STAG1, SAMD12, FGF14, EPHB4, SLC12A1, KCNMB2, VPS45, MYT1L, DLC1, CCDC33, TMEM64, LHFPL2, MXI1, TENM4, DUT, SHARPIN, ADGRV1, TBCA, ROBO1, SLC35F2, RASGEF1B, GLRA1, SNAP23, SERF2, TGM3, THAP1, C11orf58, PHF7, ATP6V1B2, PABPC1, CYBC1, COLGALT2, DLGAP1, LBHD1, PRICKLE2, TRIP13, NUDT8, HAUS2, NUMA1, PGPEP1L, CATSPERZ, ACP2, PDGFA, EXD1, SEMA6A, MOV10L1, ACTN3, CIBAR1, SLC35D4, FGF12, MSC, TMEM86A, ZNF784, PACSIN3, MICOS10, DAZL, GYS2, CYP2J2, RNF121, PCDH7, CXCL13, MRPS27, TOP1, DPP3, ZFP91, MAF1, MAN1C1, FIRRM, GRHL2, RAB14, CRTC3, STIP1, TIMM10, TSSC4, ST6GALNAC3, GDF5, PTPN3, EFNA5, ATP8B2, VPS39, IL7, CAST, C20orf96, DNAJC17, FAM81B, MAGEC3, LMO1, HYAL4, EPHA3, C12orf60, CRTAM, INCENP, VWA3B, HTRA4, HEXIM1, EYS, ARHGAP39, HAVCR2, UBE4B, ENTPD4, CLMP, KCNS3, VAV3, CELSR1, SIPA1L2, OSBP, PPM1H, PLD5, RIOK3, IFT46, MAPK10, ADAM19, PSMD4, UGT2B4, TRERF1, SH3PXD2B, TENM2, FCER1G, H2AC16, RPL7, VPS28, ZNF442, MAP6, PCSK7, ZNF83, YY1AP1, ERVMER34-1, ARPC5, KCTD1, FBXO17, ST6GALNAC5, SLC35F1, LONP1, HFM1, RYR3, IFT122, LAMC2, RERG, TACR1, RABGAP1L, AOPEP, SPIDR, AP1S1, NCOA2, TIGD3, BMPER, POMK, AMPD3, RGS20, EPB41L4A, STARD7, NCAM1, API5, NOS1AP, PLEKHA2, POU6F2, LTBP3, PAFAH1B2, TMEM232, MCM5, ELMO1, CXorf38, PEDS1, CKAP5, ZBTB3, KCNIP4, HOXA3, GGH, CORIN, RAB27B, CEP250, ACP3, S100A11, RAD54B, RCE1, FHIP1B, VPS13B, ZNF573, MAGI1, ULK4, PALMD, OCA2, PIK3CD, ANAPC15, MLLT11, GUCY1A2, TXLNA, MAPRE3, CCDC102A, RAD9A, ZNF143, IDO2
Column: 41586_2023_6084_MOESM5_ESM.xlsx-PCA1-Unnamed_5
Caption: Next, we subjected control and lamin-B2-expressing chromosomally stable TP**5**  List of genes from each principal component for the principal component analysis shown in Extended Data Fig. 8f

Paper: PMC10322720
